Paper: PMC9004083
Source: Rummagene, which extracts columns of genes from supplementary tables. Genes are given as human symbols even where the study used another organism, and not in the table's order.

Column: 40168_2022_1247_MOESM4_ESM.xlsx-Additional_Table_S1-Unnamed_1; 40168_2022_1247_MOESM4_ESM.xlsx-Additional_Table_S2-Unnamed_4
Caption: of 27,426 transcripts at baseline, after filtering for low-expressed genes (Additional file 2: Dataset S**3**)  Additional file 3: Table S1. List of differentially expressed genes between controllers and non-controllers at baseline (adjusted p-value <0.1and log2 FoldChange = 0). Table S2. Detailed information of differentially expressed genes (DEGs) between controllers and non-controllers at baseline (adjusted p-value <0.1 and log2 FoldChange = 0). Table S3. GO terms from enrichment analysis (biological process) based on upregulated genes in viremic controllers (n. transcripts =15). Table S4. Enriched GO biological process terms of host transcripts significantly correlated with the ratio Bacteroidales/Clostridiales. Table S5. Enriched GO biological process terms of transcripts (n=453) significantly correlated with the ratio Bacteroidales/Clostridiales and viral reservoir (CA HIV-1 RNA and HIV-1 DNA). Table S6. Summary of shotgun metagenomics sequencing yield from longitudinally-collected fecal samples. Statistics of reads mapped to integrated gene catalog (IGC) are also shown
Genes (19): ADAM20 AZU1 BPI CTSG DEFA1 DEFA4 DOC2B ELANE FCRL2 FOLR3 GRAMD1C GSTM1 HAUS4 LYSMD4 MPO TCN1 TMEM70 TOP1MT TUFM

Column: 40168_2022_1247_MOESM3_ESM.xlsx-Additional_Dataset_S6-Unnamed_1
Caption: the median (horizontal black line) and interquartile range between the first and third quartiles (**2**)  Additional file 2: Dataset S1. Longitudinal microbial composition (relative abundance) in viremic controllers and non-controllers analyzed by MetaPhlAn2.0. Dataset S2. Raw bacterial protein counts at baseline in viremic controllers and non-controllers analysed using Scaffold Q+ software v4.9.0. Dataset S3. Raw gene counts at baseline in viremic controllers and non-controllers estimated using RSEM v1.3.0. Dataset S4. Soluble factors (normalized protein expression units) from the Olink inflammation panel at baseline in viremic controllers and non-controllers. Dataset S5. List of transcripts significantly correlated with the Bacteroidales:Clostridiales ratio adjusted for multiple comparisons (spearman’s rho and corresponding q-value<0.05 are reported). Dataset S6. Spearman’s correlation (rho=0.5) between viral reservoir (CA HIV-1 RNA and HIV-1 DNA), bacterial species (Bacteroidales and Clostrdiales), transcripts correlated with the ratio Bacteroidales / Clostridiales and differentially abundant microbial proteins (p<0.025). Dataset S7. Benjamini–Hochberg multiple hypothesis correction for unadjusted p-values ≤ 0.05 (metagenomics and metaproteomics datasets)
Genes (51): ANPEP ANXA3 AP2A2 ARG1 AZU1 BCR CAMP CCDC62 CD9 CEACAM6 CELSR2 CHIT1 CNTROB COL6A2 CTSG DEFA1 DLG2 FAM153A FAM24B FBN1 FCGBP GARNL3 GPT2 HDAC11 HIBADH HS3ST3A1 IQSEC3 KANK1 MAPT NPTXR OBSL1 PAOX PRTN3 PXDN QRICH2 RGPD3 RORB SCML2 SERINC2 SLC5A3 SPATS2 SPICE1 SPON2 TBC1D3F TXNIP UNC13B VAT1 XYLB ZBED3 ZNF653 ZNF853

Column: 40168_2022_1247_MOESM3_ESM.xlsx-Additional_Dataset_S6-Unnamed_6
Genes (56): ABCA13 ADAM22 ANPEP ARG1 ARL3 ARRDC5 ASB3 AZIN2 AZU1 BBS5 BEX5 CACNA2D2 CAMP CASTOR2 CDON CEACAM6 CELSR2 CENPP CEP70 CHI3L1 CHIT1 COL6A2 COL9A3 CRTC1 CTSG DEFA1 DSC1 ELANE FAM24B KCNAB2 KCNH3 MOK MYO3B PSPN PTPDC1 PXDN RAB11FIP3 RGPD3 RNFT2 SCO2 SERINC2 SLPI SPICE1 ST8SIA6 TAS2R5 TMEM150A TMEM234 TNFAIP6 TSNARE1 UNC13B XYLB ZBED3 ZHX3 ZNF365 ZNF653 ZNF827
